Paper: PMC10080696
Source: Rummagene, which extracts columns of genes from supplementary tables. Genes are given as human symbols even where the study used another organism, and not in the table's order.

Column: WJG-29-1875.nxml--Unnamed_0
Caption: for quantitative real-time polymerase chain reaction (qRT-PCR). The primer sequences are shown in Table **3**  Primer sequences used for quantitative real-time polymerase chain reactionGAPDHDR4DR5FADDCaspase-8Caspase-3Cyto-CXIAPc-FLIPBcl-2Bax
Genes (6): TNFRSF10B, FADD, CFLAR, GAPDH, XIAP, BCL2
